Gene lists read by software from the paper's tables and supplementary files (Rummagene). Names were converted to human gene symbols, whatever the organism studied; row order is not kept.

Genes (52): ACSL1, AGR2, ALDH7A1, ATP2B1, BAZ1B, BUD31, C1orf226, CHMP6, COG1, CORO1A, CRK, DNAJA3, EDC4, FABP1, FAM169A, FAS, FHL2, FSCN1, GOLGB1, GSK3B, HINT2, HKDC1, KLK6, KRR1, KRT9, LUC7L3, MAK16, MMS19, MRPS31, OCLN, PHF6, PSAP, RANBP2, RBM25, RBM4, RNF113A, RNF213, RPP14, S100A4, S100P, SAR1A, SRI, SSR4, SSU72, STAU2, TESC, TF, TIPRL, TJP3, UCHL5, UGT1A6, WDR33
Column: MOL2-19-2882-s005.xlsx-Proteome_AKT1_KD_vs_SCR-Unnamed_2

Genes (67): ABCB1, ACSS2, AGR2, APMAP, CA2, CD58, CDK1, CEACAM5, CHCHD2, CLIC4, CLPTM1, COG1, COLGALT1, CORO1A, CTPS1, DAZAP1, DDX54, DNM2, DPEP1, DPM3, EPB41L2, GABARAP, GALNT5, GLG1, GPA33, GPRC5A, GSN, HINT2, HKDC1, HNRNPUL1, HSD17B8, IMPDH1, JMJD6, KPNA4, LPP, MEPCE, MYH14, NUDT1, PDPK1, PHF5A, PHF6, PLS3, PSAP, PSMA2, PSMF1, PSMG3, PYGB, RAB25, RAB5C, RBBP9, RNF213, S100A4, SQLE, SSR3, SUMF2, SYK, TAPBP, TCF20, TNNT2, TNS4, TPRN, TRIP6, UGT1A6, VSNL1, WDR33, YWHAG, ZNG1F
Column: MOL2-19-2882-s005.xlsx-Proteome_AKT2_KD_vs_SCR-Unnamed_2

Genes (563): A2M, ABCB1, ABCE1, ABCF1, ABCF2, ACAA2, ACAD9, ACADM, ACADSB, ACOT9, ACOX1, ACP1, ACSL1, ACSL3, ACSL4, ACSS1, ADAP1, ADK, ADRM1, ADSS2, AFG3L2, AGFG1, AGMAT, AGO2, AGR2, AIFM1, AIMP1, AK1, AK4, AKR1A1, AKR1B10, AKR1C2, AKR1C3, ALDH2, ALDH4A1, ALDH7A1, ALDOA, ALDOC, ANKRD22, ANXA1, ANXA11, ANXA3, ANXA6, ANXA7, AP1M1, APEH, APEX1, APMAP, APOOL, APP, ARF5, ARFGAP1, ARFIP1, ARHGAP4, ARHGDIA, ASAH1, ASF1A, ASNS, ASPH, ASS1, ATAD1, ATG4B, ATIC, ATP6V1B2, ATP6V1E1, ATXN2L, BAIAP2L1, BAZ1B, BCKDHA, BROX, BSG, BUD23, BZW1, C9, CACYBP, CAD, CAP1, CAPRIN1, CARM1, CBX5, CCAR2, CCT2, CCT4, CD63, CDCP1, CDK1, CEACAM5, CEMIP, CES2, CHCHD2, CHDH, CHMP4B, CHORDC1, CIAPIN1, CISD1, CLIC4, CLPB, CLPTM1, CLUH, CMPK1, CNNM4, CNP, COG1, COPG1, COPG2, COQ6, CORO1A, CORO1C, COX20, COX6C, COX7A2, CPSF1, CRYL1, CSDE1, CST3, CTNNBL1, CTPS1, CTSH, CYB5A, CYFIP1, CYP2S1, DAD1, DARS2, DCTD, DCTN1, DDX19A, DDX56, DECR1, DHCR7, DHRS7B, DIS3, DKC1, DNAJC2, DNM2, DPEP1, DPP4, DRG1, DSP, DYNC1LI2, ECH1, ECHS1, ECI1, EDF1, EEF1D, EEF2, EIF2A, EIF2AK2, EIF3D, EIF3E, EIF3F, EIF3H, EIF3I, EIF3M, EIF4H, EIF5B, EMD, ENOPH1, EPB41L2, EPS8L2, ERAP2, ERGIC1, ERMP1, ETHE1, FABP1, FASN, FBL, FBXO22, FDFT1, FERMT1, FKBP2, FLNA, FRMD1, FXYD3, G6PD, GAA, GALE, GALNT5, GAPVD1, GAR1, GART, GCLM, GDA, GDF15, GDI1, GEMIN4, GFM1, GIT1, GLG1, GLRX3, GLUD1, GMPPA, GMPR2, GNAI2, GNB1, GNPAT, GNS, GPA33, GPD2, GPI, GPKOW, GPRC5A, GPRIN1, GSDMA, GSN, GSTK1, GTPBP4, H1-0, H1-10, H1-4, H2AZ1, HARS1, HBD, HDHD3, HDHD5, HDLBP, HEXA, HEXB, HGF, HIBADH, HID1, HINT2, HK2, HKDC1, HMGB3, HMGCS1, HMGN5, HMOX2, HNRNPUL1, HP1BP3, HPDL, HPRT1, HSD17B8, HSP90AB1, HSPA4L, HSPG2, HSPH1, HTATSF1, HUWE1, IARS2, IDH1, IDH2, IDH3B, IMPDH1, IPO5, ISG15, ISOC2, ITGB1, ITPA, IVD, JMJD6, KARS1, KDSR, KPNA2, KRT20, KRT23, LACTB2, LDHA, LETM1, LGALS3, LGALS3BP, LGALS4, LIMA1, LIMD1, LIN7C, LLGL2, LMBRD2, LMO7, LNPK, LONP1, LRRFIP1, LSS, MACROD1, MACROH2A1, MAD2L1, MAL2, MAPK13, MAPRE1, MARK2, MAVS, MCAT, MCCC1, MCM2, MCM3, MCM4, MCM5, MCM6, MCM7, MCRIP2, MDC1, ME1, MEMO1, MEPCE, METTL1, MGME1, MGST2, MGST3, MKI67, MOGS, MPST, MRI1, MRPL11, MRPL46, MRPL58, MRPS27, MRPS34, MRPS9, MSH6, MSMO1, MT-CO2, MTDH, MTFP1, MTHFS, MTTP, MTX1, MUC13, MVP, MYH14, MYL6, MYO1C, MYO1D, MYO6, MYOF, NAA15, NAMPT, NAP1L4, NAPRT, NARS2, NCEH1, NDUFA2, NDUFB6, NDUFB7, NEK6, NHP2, NIPSNAP1, NIPSNAP2, NIT2, NKRF, NOL11, NOL6, NOP56, NOP58, NPEPPS, NRDC, NT5E, NUDT1, NUFIP2, NUP205, NUP50, NUP88, OAT, OCLN, OGDH, OLA1, PABPC1, PAFAH1B1, PAK1, PAPSS1, PCBP1, PCCA, PCK2, PCYT1A, PDAP1, PDCD4, PDCD5, PDCL3, PDHB, PDPK1, PDXDC1, PELP1, PEX13, PFDN1, PFDN2, PFDN6, PFN2, PGRMC1, PHF6, PHGDH, PKP3, PLOD3, PLS1, PM20D2, PNO1, PNPT1, POLE3, PPA2, PPCS, PPID, PPM1G, PPME1, PPT1, PRDX3, PROM1, PRPF31, PSAP, PSAT1, PSMB5, PSMD12, PSMD13, PSME3, PSME4, PSMF1, PTPN1, PTPRF, PUM3, PXN, PYCR2, PYGB, QARS1, RAB10, RAB1A, RAB1B, RAB25, RAB5B, RAB5C, RALB, RANBP2, RANGAP1, RBBP4, RBBP9, RBM28, RBM8A, RCN1, RDH10, RDH13, REXO4, RNF113A, RNF213, RNF214, RNMT, RO60, ROCK2, RPL10, RPL35, RPS28, RRBP1, RRM1, RTF2, RTN4, S100A4, S100A6, S100P, SACK1H, SAMHD1, SAR1A, SARS2, SBDS, SCARB2, SCD, SDC1, SEC23B, SEC24B, SELENBP1, SEPHS1, SEPTIN11, SERPINH1, SFXN1, SGTA, SH3GL1, SIAE, SKIL, SLC12A2, SLC25A1, SLC25A11, SLC25A24, SLC25A3, SLC25A5, SLC29A1, SLC3A2, SLC7A5, SLCO4A1, SLTM, SMC2, SMC3, SMYD5, SND1, SNRPB, SNTB1, SNU13, SPATS2L, SPTB, SQOR, SQSTM1, SRI, SRM, SRPK1, SRSF11, SSR3, STAT1, STAU1, STIM2, STIP1, STRAP, STX7, SUGT1, SUMF2, SUMO1, SYPL1, TATDN1, TBC1D4, TBCA, TCF20, TDRD5, TES, TFAM, TGOLN2, THOC6, TIMM44, TIPRL, TJP1, TJP2, TLN1, TMED10, TMED5, TMEM106B, TMEM123, TMEM205, TMEM43, TMEM97, TNNT2, TOMM34, TOP2A, TPD52L2, TPP1, TPP2, TRIM29, TRNT1, TSLIG3A, TSPAN3, TSPAN6, TSPAN8, TUBA1C, TUBA4A, TXLNA, TXLNG, UBR7, UBXN1, UCHL3, UGT1A6, UGT8, USP14, USP7, UTP25, VAMP8, VAPB, VAT1, VBP1, VCPIP1, VDAC1, VIL1, VSNL1, VSTM1, VWA2, WDR18, WFS1, XPNPEP1, YARS1, YWHAE, YWHAG, YWHAQ, ZC3H15, ZC3HAV1, ZDHHC6, ZFAND2B
Column: MOL2-19-2882-s005.xlsx-Proteome_AKT1_AKT2_KD_vs_SCR-Unnamed_2

Genes (154): AAK1, ACIN1, ACLY, AFDN, AFF1, AFTPH, AHCTF1, ALDH3A2, ALDOA, ANKZF1, ANP32A, ARFIP1, ARHGAP12, ARHGAP32, ARHGAP35, ARHGEF12, ATP2A2, BAZ2A, BCL10, C6orf132, CAP1, CBL, CCNK, CDK12, CHAF1A, CIC, CLASP2, CLN6, CREB1, CRTC2, CWC22, DDX54, DNM1L, DOCK6, EEPD1, EIF4G1, ENSA, EPHB4, ESYT1, EXPH5, EZH2, F11R, GIGYF1, GULP1, HSPB1, HTATSF1, IBTK, INTS3, IRS2, IRX6, ITPRID2, KHSRP, KIAA1671, KMT2D, KRI1, KRT20, KRT8, LAD1, LBR, LMNB2, LRBA, LRWD1, MATR3, MDC1, MEPCE, METTL16, MIDEAS, MIS18BP1, MISP, MLH1, MTOR, MUC13, MYO15B, NDRG1, NDRG3, NEK3, NF1, NOP2, NUF2, NUP214, NYX, OCA2, OSBPL3, PAK2, PARP4, PARVA, PCF11, PCNX3, PLEC, POGZ, PPP1R12A, PRAG1, PRKCI, PRKCZ, PRR12, PRRC2A, PRRC2C, PSEN1, PSIP1, RAB11FIP1, RABL6, RAPGEF6, RBBP6, RBM15B, RBM39, RFC1, RLIM, RNF31, RPL18A, SACK1B, SACK1E, SACK1H, SBF1, SCRIB, SEPTIN9, SET, SH3D19, SH3GL1, SHROOM3, SLAIN2, SMARCA4, SMARCC2, SON, SP3, SPIRE1, SPTBN1, SRRM1, SRRM2, SRSF11, STAT3, STIM2, SYBU, SYNGAP1, TACC2, THRAP3, TJP1, TJP2, TMEM201, TMEM209, TMPO, TOB2, TP53BP1, TTC7A, USF2, VASP, VCPIP1, WDR43, WRNIP1, YBX3, ZC3HAV1, ZMYM3, ZMYND11, ZNF219, ZNF687
Column: MOL2-19-2882-s001.xlsx-Phosphoproteome_AKT1_KD_vs_SCR-Unnamed_3

Genes (540): AAK1, ABI1, ABI2, ABL2, ABLIM1, ABLIM2, ACACA, ACIN1, ACLY, ADD1, AFAP1, AFDN, AFF1, AFF4, AFTPH, AHCTF1, AHNAK, AKAP13, ALDH3A1, AMOT, ANK3, ANKRD17, ANLN, ANP32B, APIP, ARFGAP2, ARFGEF1, ARFIP1, ARHGAP12, ARHGAP26, ARHGAP32, ARHGAP5, ARHGEF11, ARHGEF16, ARHGEF7, ARID4A, ARID5B, ARPC1B, ASAP1, ASXL2, ATAD2, ATF7IP, ATP13A3, ATP2B1, ATRX, AUP1, AUTS2, BAG6, BAIAP2, BAIAP2L1, BAIAP2L2, BAP1, BAZ2A, BAZ2B, BCL10, BCL2L13, BCLAF1, BDKRB2, BLTP1, BOD1L1, BRAF, BRIP1, BRIX1, BUD13, C1orf116, C6orf132, C6orf47, CAD, CAMK2G, CAMSAP3, CANX, CAP1, CARHSP1, CARMIL1, CASK, CAVIN2, CBL, CCDC125, CCDC6, CCNK, CD2AP, CD2BP2, CD44, CDC27, CDC42BPB, CDC42EP1, CDC42EP4, CDC5L, CDCA3, CDK12, CDK13, CDK18, CDK7, CEBPZ, CEP131, CEP170B, CFB, CGN, CHAMP1, CHMP3, CIAPIN1, CIC, CLASP2, CLDN2, CLDN3, CLGN, CLK1, CLN3, CNOT4, COBL, COL17A1, CPD, CRACR2A, CRTC3, CRYBG1, CRYBG2, CSNK2B, CTNNB1, CTNND1, CUL4A, CWC22, DBNL, DDI2, DDX21, DDX24, DDX3X, DENND4C, DFFA, DHCR7, DMTN, DMXL1, DNMT1, DOCK5, DOCK6, DPYSL2, DSN1, DSP, DYNC1H1, EEF1D, EEPD1, EFNB1, EGFR, EHBP1, EIF4B, EIF4ENIF1, EIF4G1, EIF4G3, ELF1, EML3, ENSA, EPB41L1, EPB41L2, EPC1, EPHB4, EPS15, EPS15L1, EPS8L1, EPS8L3, ERBIN, ERMP1, ERRFI1, ESYT1, ETV6, EVPL, F11R, FAM193A, FAM53C, FARP1, FARP2, FASN, FBRS, FERMT1, FHIP1B, FLAD1, FLNB, FNDC3A, FNDC3B, FOSL2, FOXA1, FOXK1, FOXP1, FRYL, FUBP1, FUNDC2, FYTTD1, GBF1, GIGYF1, GIT1, GLI4, GTF3A, GTF3C2, H1-0, H1-10, H1-3, H1-4, H1-5, HDAC1, HDAC2, HMGA1, HMGCR, HMGXB4, HNRNPA1, HNRNPA3, HNRNPC, HNRNPD, HNRNPK, HNRNPU, HP1BP3, HSP90AA1, HSP90AB1, HSPB1, HTATSF1, HUWE1, IBTK, IGF2BP2, ILF3, INTS3, IRS2, IRX6, ITGB4, ITPRID2, ITSN1, JMJD1C, KAT7, KHSRP, KIAA1191, KIAA1671, KIF21B, KLF3, KMT2A, KMT2C, KMT2E, KRT20, KRT8, KRTCAP2, L3MBTL2, LAD1, LARP1, LARP4B, LBR, LIG3, LIMA1, LMNA, LMO7, LRBA, LRCH1, LSR, MACC1, MACF1, MACROH2A1, MAGED2, MAP3K20, MAP4, MAPKAP1, MARK2, MATR3, MBD1, MDC1, MED1, MEPCE, METTL16, MICAL1, MICALL1, MICALL2, MIDEAS, MIS18BP1, MISP, MKI67, MLLT1, MLLT10, MMACHC, MRGBP, MRTFB, MSANTD3, MTDH, MTFR1L, MTOR, MUS81, MVB12A, MYCBP2, MYO15B, MYO1H, NAP1L4, NCAPD2, NCBP3, NCOA2, NDRG3, NDUFAF2, NECTIN1, NEK3, NEK4, NEK9, NELFA, NELFE, NF1, NHSL3, NOB1, NOLC1, NOP14, NOP2, NOP56, NOPCHAP1, NOS1AP, NOXO1, NR1D1, NSMCE3, NUCKS1, NUP133, NUP153, NUP214, NUP35, NYX, OCA2, OPLAH, OR4K15, OSBPL11, OSBPL3, OSBPL7, PABIR2, PAK2, PAK4, PANK2, PARP12, PARP4, PARVA, PBXIP1, PCDH1, PCF11, PCNX3, PDCD4, PDE4D, PDHA1, PDLIM2, PDS5B, PEAK1, PEX1, PGM1, PGM2, PGM3, PGRMC2, PHC3, PHF2, PHF23, PHF3, PHIP, PIP4P1, PKP2, PKP4, PLCB3, PLEC, PLEKHA2, PLEKHA7, PLEKHG3, PLEKHG5, PML, PNISR, POGZ, POLR1F, POLR2A, POU2F1, PPFIBP2, PPP1R12A, PPP1R13L, PPP1R3D, PPP1R7, PRAG1, PRDM2, PRIMPOL, PRKCD, PRKCI, PRKCZ, PRR12, PRR5, PSD3, PSMA3, PSMB10, PSMF1, PTBP1, PYGO2, RALGAPA2, RANBP3, RAPGEF6, RB1CC1, RBBP6, RBM10, RBM14, RBM15, RBM15B, RBM17, RBM26, RBM33, RBM39, RCOR1, REEP4, REPS1, REXO4, RFC1, RIC1, RICTOR, RIN1, RIN2, RLIM, RMC1, RPGR, RPL18A, RPRD1B, RPS6KA3, RREB1, RRP8, RSL1D1, SACK1B, SACK1E, SACK1G, SACK1H, SAMD1, SAMD4B, SBF1, SCAF1, SCFD1, SCRIB, SEC31A, SEPTIN9, SERBP1, SET, SF3B1, SH3BP2, SH3D19, SH3GL1, SH3PXD2A, SHARPIN, SHROOM3, SIN3A, SIPA1L3, SLC1A4, SLC30A6, SLC38A1, SLC44A2, SLC45A4, SLC9A1, SLC9A3, SLTM, SNRNP70, SNTB1, SNW1, SNX17, SON, SPEN, SPICE1, SRA1, SRCAP, SRP68, SRPK1, SRRM1, SRRM2, SRSF1, SRSF10, SRSF11, SRSF2, SRSF6, STAT3, STIM2, STK10, STK39, STMN1, SUCO, SUPT5H, SVIL, TACC2, TBC1D10B, TBC1D24, TBC1D5, TCEA1, TCF25, TCOF1, THOC2, THOC5, THRAP3, TJP2, TJP3, TMC5, TMEM201, TMEM245, TMPO, TNIK, TNRC18, TNS3, TOM1, TOMM70, TOP2A, TOR1AIP1, TP53BP1, TP53BP2, TP53I11, TRA2A, TRA2B, TRAFD1, TRIM28, TRIM33, TRIP6, TSC2, TTC7A, TTYH3, U2AF2, UBAP2L, UBTF, UGDH, USF2, USP42, USP6NL, VAPB, VASP, VCPIP1, VPS4B, VPS52, WAC, WDR11, WDR43, WDR44, WDR59, WDR77, WIZ, WRNIP1, XRCC1, XRN2, ZBTB21, ZBTB3, ZC3H13, ZC3H14, ZC3H18, ZC3HAV1, ZC3HC1, ZDHHC5, ZMYM2, ZMYND11, ZMYND8, ZNF219, ZNF608, ZNF622, ZNF638, ZNF768
Column: MOL2-19-2882-s001.xlsx-Phosphoproteome_AKT2_KD_vs_SCR-Unnamed_3

Genes (626): AAK1, ABCF1, ABCF3, ABI1, ABI2, ABL2, ABLIM1, ABLIM2, ABLIM3, ACIN1, ACLY, ADD1, AFDN, AFF1, AFF4, AHCTF1, AHNAK, AIFM1, ALDH3A1, ALDH3A2, ALDOA, ALKBH5, ALS2, AMOT, ANK3, ARFGEF1, ARFGEF3, ARFIP1, ARHGAP12, ARHGAP32, ARHGAP35, ARHGEF11, ARHGEF12, ARHGEF16, ARHGEF7, ARID4A, ARID5B, ARL3, ASAP2, ASMTL, ATE1, ATF7IP, ATG2B, ATP1B2, ATRX, BAIAP2L2, BAP1, BCL11A, BCL2L13, BCLAF1, BCOR, BDKRB2, BLTP1, BORCS6, BRAF, BRIX1, BRMS1L, BRWD1, BUD13, BYSL, C1orf52, CA9, CAAP1, CAMKK2, CAMSAP3, CARHSP1, CAST, CASZ1, CBL, CCDC124, CCDC6, CCNYL1, CD2AP, CD2BP2, CD44, CDC16, CDC27, CDC42BPB, CDC5L, CDCA7L, CDK12, CDK13, CDK16, CDK18, CEACAM1, CEBPZ, CEP170B, CFB, CGN, CHAF1A, CHAMP1, CHMP3, CIC, CLASP2, CLASRP, CLDN12, CLDN2, CLDN3, CLK1, CLN3, CLN6, CLUH, COBL, COL17A1, CRK, CRYBG2, CTNNA1, CTNNB1, CTNND1, CUL4A, DCAF5, DDI2, DDX21, DDX3X, DENND4C, DFFA, DGCR8, DHCR7, DMXL1, DNAJC5, DOCK5, DOCK6, DSN1, DSP, EDC4, EEF1B2, EEF1D, EEPD1, EGFR, EI24, EIF4ENIF1, EIF4G3, EIF5B, ELF1, ELF3, ELOA, EMD, EML3, EML4, ENSA, EPB41L1, EPB41L2, EPC1, EPHB4, EPN1, EPS15, EPS8, EPS8L2, EPS8L3, ERF, ERRFI1, ESS2, ETV6, EVPL, EXPH5, F11R, FAM53C, FARP1, FARP2, FASTKD4, FCHO2, FHIP1B, FKBP4, FLNB, FNDC3B, FNIP1, FOSL2, FOXA1, FOXK1, FOXP1, FRYL, FTH1, FUBP1, FXYD3, FYTTD1, G3BP1, GBF1, GIGYF1, GPALPP1, GPATCH8, GPRC5A, GULP1, H1-0, H1-10, H1-4, HAUS2, HDAC2, HDGFL2, HECA, HECTD4, HELZ, HMG20A, HMGA1, HMGCR, HMGCS1, HMGN4, HMGXB4, HNF4G, HNRNPA1, HNRNPA2B1, HNRNPA3, HNRNPC, HNRNPLL, HNRNPM, HNRNPU, HP1BP3, HSF1, HSP90AA1, HSP90AB1, HSPB1, HTATSF1, HUWE1, IBTK, IGF2BP3, INPP5D, INTS3, INTS4, IQGAP1, IRS2, IRX6, ITGB4, ITPR3, ITPRID2, ITSN1, KCNH2, KDM2A, KDM2B, KHDRBS1, KHSRP, KIAA1191, KIAA1671, KIF13A, KIF27, KLF3, KMT2C, KMT2D, KRT18, KRT19, KRT20, KRT23, KRT8, KRTCAP2, KTN1, LAD1, LARP1, LARP4B, LGALS3BP, LIMA1, LMNA, LMNB1, LMO7, LRBA, LRCH1, LY75, LYST, MACF1, MACROH2A1, MAF1, MAGED2, MAP3K2, MAP7, MAPK13, MAPKAP1, MARK3, MAST2, MAST4, MAT2B, MBD1, MCM2, MED15, MEPCE, METTL16, MEX3C, MICAL1, MICAL3, MICALL2, MIDEAS, MINK1, MISP, MISP3, MKI67, MOB1B, MPRIP, MREG, MRTFB, MSANTD3, MSL3, MTCL1, MTFR1L, MTMR6, MTOR, MTSS2, MUC13, MVP, MYL12B, MYO15B, MYO18A, MYO19, MYO1H, MYO9B, MYOF, NAB2, NACA, NAF1, NAGK, NAP1L4, NCOA2, NDRG3, NDUFAF2, NECTIN1, NEK7, NEK9, NELFE, NF1, NFX1, NHSL3, NOB1, NOLC1, NOP14, NOP56, NOS1AP, NPDC1, NPM1, NR1D1, NSFL1C, NUCKS1, NUP214, NUP35, OCA2, OSBPL11, OSBPL3, OSBPL7, PA2G4, PABIR2, PABPN1, PAK2, PAK4, PALM3, PANK2, PAPOLA, PARP12, PARP4, PARVA, PBRM1, PBX2, PBXIP1, PCBP2, PCDH1, PCF11, PCNP, PCNX3, PCYT1A, PDCD4, PDE4D, PDHA1, PDS5B, PDZD8, PEAK1, PGM1, PGM2, PGM5, PGRMC2, PHC2, PHC3, PHF23, PHIP, PHRF1, PIMREG, PKN2, PKP2, PKP4, PLA2G4A, PLEC, PLEK2, PLEKHA2, PLEKHA5, PLEKHA6, PLEKHA7, PLEKHF2, PLEKHG5, PLLP, PML, PNISR, POGZ, POLDIP3, POLR1F, POLR2A, PPFIA3, PPIP5K1, PPP1R10, PPP1R12A, PPP1R13L, PPP4R3A, PPP6R3, PRAG1, PRDM2, PRKAA1, PRKCA, PRKCI, PRKCZ, PRKDC, PROX1, PRPF31, PRPF38A, PRR12, PRR5, PSD3, PSMA5, PSMB10, PTPN12, PTS, PUM1, PYGO2, RABEP1, RABL6, RAD50, RAI1, RALBP1, RALGAPA1, RALY, RANBP2, RANBP3, RANGAP1, RAPGEF6, RASAL2, RB1, RB1CC1, RBM10, RBM12B, RBM14, RBM15, RBM15B, RBM17, RBM26, RBM33, RBM39, RCC1, REEP4, REPS2, REST, RFX1, RGS12, RHBDF2, RHPN2, RICTOR, RIF1, RIN2, RING1, RMC1, RNF169, RNF31, RPL18A, RPL29, RPL31, RPP25, RPRD2, RPS6, RREB1, RRP12, RRP36, RRP8, RSPH10B2, SACK1B, SACK1E, SACK1G, SACK1H, SAFB, SAMD1, SBF1, SCAF1, SCAMP2, SCRIB, SEC16A, SEC22B, SEC31A, SEMA4B, SENP3, SERBP1, SET, SF3A1, SF3B1, SGTA, SH3D19, SH3GL1, SH3PXD2A, SHARPIN, SHROOM1, SIK3, SIN3A, SLC12A2, SLC25A46, SLC30A6, SLC38A1, SLC41A3, SLC4A2, SLC9A1, SLC9A3, SLK, SLTM, SMARCA5, SMC3, SMC5, SNIP1, SNRNP200, SNRNP70, SNTB1, SNX17, SON, SORBS2, SOWAHB, SOX9, SPAG1, SPATA13, SPATA18, SPECC1, SPECC1L, SPEN, SPG11, SPHK2, SPIRE1, SPRY4, SPTBN1, SQSTM1, SRCAP, SRP72, SRPRB, SRRM1, SRRM2, SRSF10, SRSF2, SRSF9, SSH2, STK10, STK39, STMN1, SUPT5H, SVIL, SYNRG, TACC2, TBC1D1, TBC1D10A, TBC1D24, TBC1D5, TCF25, TCOF1, THOC2, THOC5, THRAP3, THUMPD1, TJP2, TJP3, TLE3, TLN2, TMC5, TMCC1, TMEM201, TMF1, TNIK, TNRC18, TOB2, TOM1, TOMM70, TOP2A, TOP2B, TOPORS, TOR1AIP1, TP53BP1, TP53I11, TPD52, TPD52L1, TPD52L2, TRA2B, TRAF4, TRAFD1, TSC2, TTC33, TTC7A, TTN, U2AF2, UBAP2L, UBTF, URI1, USF2, USP6NL, VAPA, VASP, VCPIP1, VPS52, WAC, WBP4, WDR20, WDR44, WDR59, WDR77, WEE1, WFS1, WIZ, WRNIP1, XRCC1, XRN2, YAP1, YBX1, ZBTB21, ZBTB3, ZBTB48, ZC3H13, ZC3H14, ZC3H18, ZC3H4, ZC3HAV1, ZC3HC1, ZDHHC5, ZFP36L1, ZFP36L2, ZFP91, ZMYND11, ZNF219, ZNF280C, ZNF592, ZNF608, ZNF622, ZNF652, ZNF687, ZNF768, ZRANB2, ZZZ3
Column: MOL2-19-2882-s001.xlsx-Phosphoprot_AKT1_AKT2_KD_vs_SCR-Unnamed_3

Paper: PMC12515692
